Source: Rummagene, which extracts columns of genes from supplementary tables. Genes are given as human symbols even where the study used another organism, and not in the table's order.

Genes (10): ZAP70 HLA-DRA IFNG ICOSLG IL2 CCL5 GNLY TNFSF10 GZMA CCL3
Column: 12967_2014_Article_349.nxml--Unnamed_1
Caption: type response with specific expression patterns favoring induction of potent anti-tumor immune responses (Table **3**)  Gene expression changes in DV infectionIL-1βIL-2CLMF/CLMF2IFNGCD8β1ICOSLGCCL3CCL5TRAILIP10GNLYGZMAHLA-DRAHLA-DPα1HLA-DPβ1ZAP70

Paper: PMC4307212
